Paper: PMC12043995
Source: Rummagene, which extracts columns of genes from supplementary tables. Genes are given as human symbols even where the study used another organism, and not in the table's order.

Column: 41467_2025_59371_MOESM10_ESM.xlsx-Figure2-Unnamed_8
Genes (6): G3BP1 G3BP2 MBD1 PDCD7 RBMY1B SUPT20H
